Paper: PMC9927941 (part 2 of 2)
Source: Rummagene, which extracts columns of genes from supplementary tables. Genes are given as human symbols even where the study used another organism, and not in the table's order.

Column: jci-133-163612-s051.xlsx--Unnamed_28
Genes (179): A2M, ABAT, ACBD3, ACP2, ACVR1B, AGO3, ALKBH7, AOC1, ARG2, ARL4C, ARPC1B, ASCL2, ATP6V1A, BRIP1, BTBD10, BTBD3, C1R, CABLES1, CAPRIN1, CAPS, CAVIN3, CCDC85B, CCL22, CD300C, CDK6, CDKN1C, CFD, CH25H, CHST15, CIB1, CIMAP1B, CISD2, CLDN12, CMTM7, CMTR2, CNEP1R1, COL8A2, CPEB3, CTDSP1, CTSZ, CYBA, DDX19A, DIXDC1, EDARADD, ENTR1, ETNK1, FAM20A, FAM20C, FERMT3, FOXJ3, FOXN2, FOXP1, FXR1, G0S2, GDAP1, GLB1L2, GNAL, GPAA1, GPX3, GRAMD2B, HDHD5, HIPK1, IAPP, IBA57, IFIT5, IGFBP4, IL21R, IL2RG, IL6, ITGB5, JOSD2, KCNAB2, KRT19, LATS1, LCORL, MAN2B1, MAP2K6, MBNL3, MFNG, MIS18BP1, MPP1, MT1H, MYO1G, MYOM1, MZT1, N4BP1, NAA30, NAB1, NCF1, NCKAP5, NDUFS7, NMB, NMD3, NR1H2, NUCB1, NUF2, PAQR3, PDHX, PDLIM4, PDLIM5, PDZD8, PFKP, PHLDA2, PKIB, PKM, PLEKHA4, PLIN3, PPP1R15B, PRDM4, PRKCH, PTEN, PTGES, PTP4A3, PTPRC, PTTG1IP, RAB33B, RASGRP1, RBBP8, REN, REX1BD, RHOT1, RIPOR2, RNF2, RPL39L, RPLP2, RPRD1A, RRAGD, S100A10, SAMSN1, SAMTOR, SCAI, SCYL2, SELENOO, SELPLG, SERPINE2, SERPINF1, SERPING1, SIGIRR, SIGMAR1, SIRPA, SLAIN2, SLC11A1, SLC16A3, SLC2A5, SLC39A4, SLC47A1, SMPDL3A, SMTN, SOCS1, SOCS6, SOD3, SPI1, SPIRE1, ST8SIA1, ST8SIA4, SULF2, SVOP, SYNPO, SYT14, TBC1D4, TENT4B, TFCP2L1, TGM2, TMCC3, TMEM150C, TOGARAM1, TSKU, TSPO, TTC7B, TTYH3, TYMP, VMO1, VPS37A, VSIR, WAC, WDR13, ZMYM5, ZNF451, ZNF697

Column: jci-133-163612-s051.xlsx--Unnamed_32
Genes (350): A2M, AASS, ABAT, ACAN, ACBD3, ACP2, ACVR1B, ADAMTS5, ADRA2C, ADRB1, AGO3, ALKBH7, AMER2, AOC1, APOD, ARG2, ARL4C, ARPC1B, ASB9, ASCL2, ASTN1, ATP6V1A, ATP8A2, BARX1, BEST3, BRIP1, BTBD10, BTBD3, C1QTNF1, C1R, C1S, CA5B, CABLES1, CAMK4, CAPN13, CAPRIN1, CAPS, CAVIN3, CBLC, CCDC85B, CCL21, CCL22, CCN5, CD300C, CD3E, CD5, CDK6, CDKN1C, CECR2, CEMIP, CFD, CHL1, CHST15, CIB1, CIMAP1B, CISD2, CLCF1, CLDN12, CLDN3, CLMP, CLTRN, CMTM7, CMTR2, CNEP1R1, COBLL1, COL4A4, COL8A2, COLEC12, COMP, CORO2B, CPEB3, CPXM2, CST2, CTDSP1, CTSZ, CYBA, CYS1, DACH2, DCX, DDX19A, DIO2, DIXDC1, DKK3, EDARADD, ELFN1, ENTR1, ERICH5, ETNK1, F11, F12, FAIM2, FAM124A, FAM20A, FAM20C, FBLN1, FBXO45, FERMT3, FFAR4, FGFBP1, FNDC5, FOXE1, FOXJ3, FOXN2, FOXP1, FSTL4, FXR1, FXYD1, FXYD2, FZD10, G0S2, GABRA2, GAD1, GCNT4, GDAP1, GLB1L2, GLRA1, GNAL, GNLY, GPAA1, GPM6A, GPR137C, GPX3, GRAMD2B, GRIN1, HCN4, HDHD5, HIPK1, HRK, HS6ST2, HSD17B13, HSD3B7, HSPG2, IAPP, IBA57, IER5L, IFIT5, IGFBP2, IGFBP4, IGFBP6, IL21R, IL2RG, IL6, IPCEF1, ISX, ITGB4, ITGB5, JCHAIN, JOSD2, KAZN, KCNAB2, KCNG3, KCNH8, KCNK9, KLC3, KPNA7, KRT19, LATS1, LAX1, LCK, LCORL, LIF, LRRC2, LRRC37B, MAN2B1, MAP2K6, MARK1, MB, MBNL3, METRNL, MFNG, MIS18BP1, MNS1, MPP1, MRGPRF, MRO, MST1R, MT1H, MTUS2, MYO1G, MYOM1, MYRIP, MZT1, N4BP1, NAA30, NAB1, NCF1, NCKAP5, NDUFS7, NEBL, NEFL, NEFM, NEXMIF, NMB, NMD3, NOTUM, NPAS2, NR1H2, NSG1, NT5E, NTN1, NUCB1, NUF2, OPRD1, OSR2, PAQR3, PAQR5, PAX5, PCDHGB5, PCOLCE2, PDE7B, PDHX, PDLIM4, PDLIM5, PDZD2, PDZD8, PDZRN3, PERP, PFKP, PHLDA2, PKIB, PKM, PLA1A, PLCXD2, PLEKHA4, PLIN3, PPM1E, PPP1R13L, PPP1R15B, PPP1R1A, PRDM4, PRELP, PRKCH, PTCHD1, PTEN, PTGDS, PTGES, PTGIS, PTH2R, PTP4A3, PTPN3, PTTG1IP, RAB33B, RAMP3, RASD2, RASGRP1, RASSF10, RBBP8, RBM14-RBM4, REEP1, REN, REX1BD, RHOT1, RIPOR2, RNF2, ROR2, RPL39L, RPLP2, RPRD1A, RRAGD, S100A10, SAMSN1, SAMTOR, SCAI, SCYL2, SEC14L6, SELENOO, SELPLG, SERPINA11, SERPINE2, SERPINF1, SERPING1, SFRP1, SFRP4, SH2D3A, SIGIRR, SIGMAR1, SIRPA, SIRT1, SLAIN2, SLC11A1, SLC16A3, SLC24A2, SLC2A2, SLC2A5, SLC34A2, SLC38A8, SLC39A4, SLC47A1, SMAD9, SMOC2, SMPDL3A, SMTN, SOCS1, SOCS6, SOD3, SPI1, SPIRE1, SPON1, SRL, SSTR5, ST8SIA1, STBD1, STC2, STXBP5L, SULF2, SV2B, SVOP, SYBU, SYNDIG1, SYNPO, SYT1, SYT12, SYT13, SYT14, TAFA5, TAGLN3, TBC1D4, TENT4B, TET1, TFCP2L1, TGFBR3, TGM2, THBS2, THSD7A, TMCC3, TMED6, TMEM150C, TMEM59L, TMEM92, TNFSF11, TOGARAM1, TRIM2, TRIM67, TSKU, TSPO, TTC7B, TTYH3, TUBB2B, TYMP, UNC5A, VASH2, VMO1, VPS37A, VSIR, WAC, WDR13, WIPF3, ZMYM5, ZNF451, ZNF697

Column: jci-133-163612-s051.xlsx--Unnamed_36
Genes (213): A2M, AASS, ABAT, ACBD3, ACP2, ACVR1B, ADAMTS5, AGO3, ALKBH7, APOD, ARG2, ARL4C, ARPC1B, ASB9, ATP6V1A, BRIP1, BTBD10, BTBD3, C1R, C1S, CA5B, CABLES1, CAPRIN1, CAPS, CAVIN3, CBLC, CCDC85B, CDKN1C, CEMIP, CH25H, CHST15, CIB1, CIMAP1B, CISD2, CLCF1, CLDN12, CLDN3, CLTRN, CMTM7, CMTR2, CNEP1R1, COL4A4, CPEB3, CTDSP1, CYBA, CYS1, DCX, DDX19A, DKK3, EDARADD, ELFN1, ENTR1, ETNK1, FAM124A, FAM20C, FBLN1, FBXO45, FERMT3, FGFBP1, FOXJ3, FOXN2, FOXP1, FSTL4, FXR1, FXYD2, GDAP1, GLB1L2, GNAL, GPAA1, GPM6A, GPX3, GRAMD2B, HDHD5, HIPK1, HSPG2, IAPP, IBA57, IER5L, IFIT5, IGFBP2, IGFBP4, IL21R, ITGB5, JOSD2, KAZN, KCNAB2, KRT19, LATS1, LCK, LCORL, LRRC37B, MAN2B1, MAP2K6, MARK1, METRNL, MFNG, MIS18BP1, MPP1, MYCN, MYRIP, MZT1, N4BP1, NAA30, NAB1, NDUFS7, NEBL, NMB, NMD3, NPAS2, NR1H2, NSG1, NT5E, NUCB1, OPRD1, PAQR3, PDE7B, PDHX, PDLIM4, PDLIM5, PDZD8, PERP, PFKP, PHLDA2, PKIB, PKM, PLA1A, PLCXD2, PLEKHA4, PLIN3, PPP1R13L, PPP1R15B, PPP1R1A, PRDM4, PRELP, PRKCH, PTEN, PTP4A3, PTPN3, PTTG1IP, RAB33B, RAMP3, RASGRP1, RBBP8, RBM14-RBM4, REEP1, REX1BD, RHOT1, RNF2, RPL39L, RPLP2, RPRD1A, RRAGD, S100A10, SAMTOR, SBK3, SCYL2, SELENOO, SERPINF1, SERPING1, SFRP1, SIGIRR, SIGMAR1, SIRPA, SIRT1, SLAIN2, SLC11A1, SLC16A3, SLC34A2, SLC39A4, SMAD9, SMPDL3A, SMTN, SOCS6, SOX18, SPIRE1, SPON1, SRL, ST8SIA4, STC2, SULF2, SV2B, SVOP, SYBU, SYNDIG1, SYNPO, SYT13, SYT14, TAFA5, TBC1D4, TENT4B, TET1, TGFBR3, TGM2, TMCC3, TMED6, TMEM150C, TMEM59L, TOGARAM1, TRIM2, TSKU, TSPO, TTC7B, TTYH3, TUBB2B, TYMP, VPS37A, VSIR, WAC, WDR13, WIPF3, ZMYM5, ZNF451, ZNF697

Column: jci-133-163612-s051.xlsx--Unnamed_40
Genes (146): A2M, AASS, ACBD3, ACP2, ADRB1, AGO3, ALKBH7, ARPC1B, ATP6V1A, BTBD10, BTBD3, C1S, CAMK4, CAPRIN1, CCDC85B, CD300C, CDKN1C, CEMIP, CFD, CHST15, CIB1, CISD2, CLDN12, CLTRN, CMTM7, CMTR2, CNEP1R1, COBLL1, CPEB3, CYBA, EDARADD, ETNK1, FAIM2, FAM20C, FBXO45, FERMT3, FOXJ3, FOXN2, FOXP1, FXR1, FXYD1, FXYD2, GCNT4, GLB1L2, GPAA1, GPX3, GRAMD2B, HIPK1, HRK, HSD3B7, IAPP, IER5L, IFIT5, IL2RG, ITGB5, JOSD2, KAZN, KCNAB2, KRT19, LATS1, MAN2B1, MARK1, MBNL3, METRNL, MFNG, MIS18BP1, MPP1, MYO1G, MZT1, NCF1, NDUFS7, NMD3, NR1H2, NSG1, NTRK1, NUCB1, NXPH3, PAQR5, PDE7B, PDHX, PDLIM5, PDZD8, PERP, PFKP, PKM, PLA1A, PLIN3, PPP1R13L, PPP1R1A, PRDM4, PTEN, PTP4A3, PTPN3, PTPRC, PTTG1IP, RAB33B, RBM14-RBM4, REEP1, REX1BD, RHOT1, RIPOR2, RNF2, RPLP2, RPRD1A, RRAGD, S100A10, SAMSN1, SEC14L6, SELENOO, SELPLG, SERPINE2, SERPINF1, SERPING1, SIGIRR, SIGMAR1, SIRPA, SIRT1, SLAIN2, SLC16A3, SLC34A2, SLC39A4, SMPDL3A, SOCS1, SPI1, SSTR5, ST8SIA1, SYNDIG1, SYT13, SYT14, TBC1D4, TENT4B, TET1, TGM2, TMEM59L, TSKU, TSPO, TTC7B, TTYH3, VPS37A, VSIR, WAC, WDR13, WIPF3, ZMYM5, ZNF451, ZNF697

Column: jci-133-163612-s051.xlsx--Unnamed_44
Genes (218): A2M, AASS, ABAT, ACAN, ACBD3, ACP2, ADRA2C, ADRB1, AGO3, ALKBH7, AOC1, ARG2, ARL4C, ARPC1B, ASB9, ASTN1, ATP6V1A, BRIP1, BTBD3, C1R, C1S, CA5B, CAPRIN1, CAVIN3, CCDC85B, CCL22, CCN5, CDK6, CDKN1C, CEMIP, CFD, CHL1, CHST15, CIB1, CIMAP1B, CISD2, CLDN12, CLDN3, CMTM7, CMTR2, CNEP1R1, COBLL1, COLEC12, CPEB3, CPXM2, CTSZ, CYBA, DCX, DDX19A, DIXDC1, DKK3, EDARADD, ENTR1, ERICH5, ETNK1, F11, F12, FAIM2, FAM124A, FAM20C, FERMT3, FOXJ3, FOXN2, FOXP1, FSTL4, FXR1, FXYD2, G0S2, GCNT4, GDAP1, GLB1L2, GLRA1, GNLY, GPAA1, GPM6A, GPX3, GRAMD2B, HCN4, HDHD5, HIPK1, HSPG2, IAPP, IBA57, IFIT5, IGFBP2, IGFBP4, IGFBP6, IPCEF1, ITGB4, ITGB5, JOSD2, KCNAB2, KLC3, KPNA7, KRT19, LATS1, LCORL, LRRC2, LRRC37B, MAN2B1, MAP2K6, MARK1, MIS18BP1, MNS1, MPP1, MT1H, MTUS2, MYOM1, MZT1, NAB1, NDUFS7, NEBL, NEFL, NEFM, NMB, NMD3, NOTUM, NPAS2, NR1H2, NSG1, NT5E, NTN1, NUCB1, PAQR3, PCDH20, PCDHGB5, PDE7B, PDHX, PDLIM4, PDLIM5, PDZD2, PDZD8, PDZRN3, PERP, PFKP, PKIB, PKM, PLA1A, PLCXD2, PLEKHA4, PLIN3, PNMT, PPP1R13L, PPP1R15B, PPP1R1A, PRDM4, PRELP, PRKCH, PTEN, PTH2R, PTP4A3, PTPN3, PTTG1IP, RAB33B, RASGRP1, RBBP8, RBM14-RBM4, REEP1, REX1BD, RHOT1, RNF2, RPLP2, RPRD1A, RRAGD, S100A10, SAMSN1, SAMTOR, SCYL2, SEC14L6, SELENOO, SERPINE2, SERPINF1, SERPING1, SH2D3A, SIGIRR, SIGMAR1, SIRPA, SIRT1, SLAIN2, SLC11A1, SLC24A2, SLC38A8, SLC39A4, SMPDL3A, SMTN, SOCS1, SOCS6, SOD3, SOX18, ST8SIA1, STBD1, STXBP5L, SULF2, SVOP, SYBU, SYNPO, SYT12, SYT13, SYT14, TAGLN3, TENT4B, TGM2, THBS2, THSD7A, TMEM150C, TMEM59L, TRIM2, TSKU, TSPO, TTC7B, TTYH3, VPS37A, VSIR, WAC, WDR13, WIPF3, ZMYM5, ZNF451

Column: jci-133-163612-s051.xlsx--Unnamed_48
Genes (318): A2M, AASS, ABAT, ACAN, ACBD3, ACP2, ACVR1B, ADAMTS5, ADRB1, AGO3, AGTR1, ALKBH7, AMER2, AOC1, APOD, ARG2, ARL4C, ARPC1B, ASB9, ASCL2, ASIC2, ASTN1, ATP6V1A, ATP8A2, BARX1, BEST3, BTBD10, BTBD3, C1R, C1S, CA5B, CABLES1, CACNG5, CAMK4, CAPN13, CAPRIN1, CAPS, CAVIN3, CBLC, CCDC85B, CCN5, CD3E, CD5, CDK6, CDKN1C, CECR2, CEMIP, CFD, CH25H, CHL1, CHST15, CIB1, CIMAP1B, CISD2, CLDN12, CLDN3, CLMP, CLTRN, CMTM7, CMTR2, CNEP1R1, COBLL1, COL4A4, COLEC12, CORO2B, CPEB3, CST2, CTDSP1, CTSZ, CYBA, CYS1, DACH2, DCX, DDX19A, DIXDC1, DKK3, EDARADD, ENTR1, EPHA8, ERICH5, ETNK1, F11, F12, FAIM2, FAM124A, FAM20A, FAM20C, FBXO45, FERMT3, FFAR4, FNDC5, FOXE1, FOXJ3, FOXN2, FOXP1, FSTL4, FXR1, FXYD1, FXYD2, G0S2, GABRA2, GAD1, GCNT4, GDAP1, GLB1L2, GLRA1, GNAL, GPAA1, GPM6A, GPR137C, GPX3, GRAMD2B, GRIN1, HCN4, HDHD5, HHATL, HIPK1, HRK, HS6ST2, HSD17B13, HSD3B7, HSPG2, IAPP, IBA57, IER5L, IFIT5, IGFBP2, IGFBP4, IGFBP6, IPCEF1, ITGB4, ITGB5, JCHAIN, JOSD2, KAZN, KCNA1, KCNAB2, KCNG3, KCNH8, KCNK9, KLC3, KRT19, LATS1, LAX1, LCK, LCORL, LRFN2, LRRC2, LRRC37B, MAN2B1, MAP2K6, MARK1, MB, MBNL3, MIS18BP1, MNS1, MPP1, MRO, MT1H, MTUS2, MYCN, MYOM1, MYRIP, MZT1, N4BP1, NAA30, NAB1, NCKAP5, NDUFS7, NEBL, NEFL, NEFM, NEXMIF, NHLH2, NMB, NMD3, NOTUM, NPAS2, NR1H2, NSG1, NT5E, NTN1, NTRK1, NUCB1, NUF2, NXPH3, OLIG3, OPRD1, PAQR3, PAX5, PCDH20, PCDHGB5, PDE7B, PDHX, PDLIM4, PDLIM5, PDZD2, PDZD8, PDZRN3, PERP, PFKP, PHLDA2, PKIB, PKM, PLA1A, PLCXD2, PLEKHA4, PLIN3, PPM1E, PPP1R13L, PPP1R15B, PPP1R1A, PRDM4, PRKCH, PTCHD1, PTEN, PTH2R, PTP4A3, PTPN3, PTTG1IP, RAB33B, RAB39A, RAMP3, RASD2, RASGRP1, RASSF10, RBBP8, RBM14-RBM4, REEP1, REN, REX1BD, RHOT1, RIPOR2, RNF2, ROR2, RPL39L, RPLP2, RPRD1A, RRAGD, S100A10, SAMTOR, SCAI, SCYL2, SEC14L6, SELENOO, SERPINE2, SERPING1, SFRP1, SH2D3A, SIGIRR, SIGMAR1, SIRPA, SIRT1, SLAIN2, SLC11A1, SLC16A3, SLC24A2, SLC2A2, SLC34A2, SLC38A8, SLC39A4, SMAD9, SMPDL3A, SMTN, SOCS1, SOCS6, SOD3, SPI1, SPIRE1, SPON1, SSTR5, ST8SIA1, ST8SIA4, STBD1, STC2, STXBP5L, SULF2, SV2B, SVOP, SYBU, SYNDIG1, SYNPO, SYT1, SYT13, SYT14, TAFA4, TAGLN3, TBC1D4, TENT4B, TET1, TFCP2L1, TGFBR3, TGM2, THSD7A, TMCC3, TMED6, TMEM150C, TMEM59L, TMEM92, TOGARAM1, TRIM2, TSKU, TSPO, TTC7B, TTYH3, TUBB2B, TYMP, UNC5A, UNC5D, VMO1, VPS37A, VSIR, WAC, WDR13, WIPF3, ZMYM5, ZNF451, ZNF697

Column: jci-133-163612-s049.xlsx-Sheet_A_-_Main_analysis-Islets-Unnamed_1
Genes (388): A2M, AASS, ABAT, ACAN, ACBD3, ACP2, ACVR1B, ADAMTS5, ADRA2C, ADRB1, AGO3, AGTR1, ALKBH7, AMER2, AOC1, APOD, ARG2, ARL4C, ARPC1B, ASB9, ASCL2, ASIC2, ASTN1, ATP6V1A, ATP8A2, BARX1, BEST3, BRIP1, BTBD10, BTBD3, C11orf87, C1QTNF1, C1R, C1S, CA5B, CABLES1, CACNG5, CAMK4, CAPN13, CAPRIN1, CAPS, CAVIN3, CBLC, CCDC85B, CCL14, CCL19, CCL21, CCL22, CCN5, CD300C, CD300E, CD3E, CD5, CDK6, CDKN1C, CECR2, CEMIP, CFAP161, CFD, CH25H, CHL1, CHST15, CIB1, CIMAP1B, CISD2, CLCF1, CLDN12, CLDN3, CLMP, CLTRN, CMTM7, CMTR2, CNEP1R1, COBLL1, COL4A4, COL8A2, COLEC12, COMP, CORO2B, CPEB3, CPXM2, CST2, CST7, CTDSP1, CTSZ, CYBA, CYS1, DACH2, DCX, DDX19A, DIO2, DIXDC1, DKK3, EDARADD, ELFN1, ENTR1, EPHA8, ERICH5, ETNK1, EVA1B, F11, F12, FAIM2, FAM124A, FAM20A, FAM20C, FBLN1, FBXO45, FERMT3, FFAR4, FGFBP1, FNDC5, FOXE1, FOXJ3, FOXN2, FOXP1, FSTL4, FXR1, FXYD1, FXYD2, FZD10, G0S2, GABRA1, GABRA2, GAD1, GCNT4, GDAP1, GLB1L2, GLRA1, GNAL, GNLY, GPAA1, GPM6A, GPR137C, GPX3, GRAMD2B, GRIN1, HCN4, HDHD5, HHATL, HIPK1, HRK, HS6ST2, HSD17B13, HSD3B7, HSPG2, IAPP, IBA57, IER5L, IFIT5, IGFBP2, IGFBP4, IGFBP6, IL21R, IL2RG, IL6, IPCEF1, ISX, ITGB4, ITGB5, JCHAIN, JOSD2, KAZN, KCNA1, KCNAB2, KCNG3, KCNH8, KCNK9, KLC3, KPNA7, KRT19, KRTAP4-4, LATS1, LAX1, LCK, LCORL, LIF, LRFN2, LRRC2, LRRC37B, MAN2B1, MAP2K6, MARK1, MB, MBNL3, METRNL, MFNG, MIS18BP1, MNS1, MPP1, MRGPRF, MRO, MST1R, MT1H, MTUS2, MYCN, MYO1G, MYOM1, MYRIP, MZT1, N4BP1, NAA30, NAB1, NCF1, NCKAP5, NDUFS7, NEBL, NEFL, NEFM, NEXMIF, NHLH2, NIPAL4, NKX6-2, NMB, NMD3, NOTUM, NPAS2, NR1H2, NSG1, NT5E, NTN1, NTRK1, NUCB1, NUF2, NXPH3, OLIG3, OPRD1, OSR2, PAQR3, PAQR5, PAX5, PCDH20, PCDHGB5, PCOLCE2, PDE7B, PDHX, PDLIM4, PDLIM5, PDZD2, PDZD8, PDZRN3, PERP, PFKP, PHLDA2, PKIB, PKM, PLA1A, PLCXD2, PLEKHA4, PLIN3, PNMT, PPM1E, PPP1R13L, PPP1R15B, PPP1R1A, PRDM4, PRELP, PRKCH, PTCHD1, PTEN, PTGDS, PTGES, PTGIS, PTH2R, PTP4A3, PTPN3, PTPRC, PTTG1IP, RAB33B, RAB39A, RAMP3, RASD2, RASGRP1, RASSF10, RBBP8, RBM14-RBM4, REEP1, REN, REX1BD, RGS8, RHOT1, RIPOR2, RNF2, ROR2, RPL39L, RPLP2, RPRD1A, RRAGD, S100A10, SAMSN1, SAMTOR, SBK3, SCAI, SCARA5, SCYL2, SEC14L6, SELENOO, SELPLG, SERPINA11, SERPINE2, SERPINF1, SERPING1, SFRP1, SFRP4, SH2D3A, SIGIRR, SIGMAR1, SIRPA, SIRT1, SIX6, SLAIN2, SLC11A1, SLC16A3, SLC24A2, SLC2A2, SLC2A5, SLC34A2, SLC38A8, SLC39A4, SLC47A1, SMAD9, SMOC2, SMPDL3A, SMTN, SOCS1, SOCS6, SOD3, SOX18, SPI1, SPIRE1, SPON1, SRL, SSTR5, ST8SIA1, ST8SIA4, STBD1, STC2, STXBP5L, SULF2, SV2B, SVOP, SYBU, SYNDIG1, SYNPO, SYT1, SYT12, SYT13, SYT14, TAFA4, TAFA5, TAGLN3, TBC1D4, TENT4B, TET1, TFCP2L1, TGFBR3, TGM2, THBS2, THSD7A, TMCC3, TMED6, TMEM150C, TMEM59L, TMEM92, TNFSF11, TOGARAM1, TRIM2, TRIM67, TSKU, TSPO, TTC7B, TTYH3, TUBB2B, TYMP, UNC5A, UNC5D, VASH2, VMO1, VPS37A, VSIR, WAC, WDR13, WFIKKN2, WIPF3, ZMYM5, ZNF451, ZNF697, ZZZ3

Column: jci-133-163612-s046.xlsx-Sheet1-Table_S12_PAX5_expression_correlates_p_0_05_with_expression_of_126_of_the_other_T2D_DEGs
Genes (125): AASS, ACAN, ACBD3, ADAMTS5, AGTR1, ALKBH7, AOC1, ASB9, ASIC2, ASTN1, ATP6V1A, ATP8A2, BARX1, BTBD10, C11orf87, CA5B, CACNG5, CAPRIN1, CAPS, CAVIN3, CCDC85B, CD5, CDKN1C, CFD, CH25H, CHL1, CISD2, CLDN12, CLTRN, CMTR2, COMP, CPXM2, CST2, CST7, DKK3, ELFN1, EPHA8, ERICH5, F11, F12, FAM20A, FBLN1, FERMT3, FSTL4, FXR1, GABRA2, GAD1, GLB1L2, GNAL, GPAA1, GPM6A, GPX3, HS6ST2, HSD17B13, IGFBP2, ISX, KCNA1, KCNAB2, KCNG3, KCNK9, MRGPRF, MTUS2, MYRIP, NDUFS7, NEFL, NEFM, NHLH2, NIPAL4, NKX6-2, NMD3, NR1H2, NUCB1, NUF2, NXPH3, OLIG3, PAQR5, PCDH20, PCOLCE2, PDE7B, PDHX, PDZRN3, PPP1R15B, PRELP, PTCHD1, PTGDS, PTP4A3, RAB33B, RAMP3, RASD2, RASGRP1, RBBP8, REX1BD, RGS8, RIPOR2, ROR2, RPRD1A, SBK3, SCYL2, SEC14L6, SELENOO, SERPINE2, SERPINF1, SFRP1, SIX6, SLC24A2, SLC2A2, SLC2A5, SLC47A1, SOCS1, SOD3, SOX18, SSTR5, ST8SIA1, STBD1, STC2, SULF2, SYNDIG1, SYT1, SYT12, TAFA4, TENT4B, TMEM59L, TNFSF11, TTC7B, TUBB2B

Column: jci-133-163612-s045.xlsx-Sheet1-Table_S11_DEGs_with_a_PAX5_binding_motif_as_identified_by_Pscan
Genes (194): AASS, ABAT, ACP2, ACVR1B, ADRA2C, ADRB1, AGO3, ALKBH7, ARL4C, ARPC1B, ASCL2, ASIC2, ATP6V1A, BARX1, BEST3, BTBD10, C1R, CA5B, CABLES1, CACNG5, CAPN13, CAPS, CBLC, CCDC85B, CCL14, CCN5, CD5, CEMIP, CHL1, CHST15, CIB1, CLDN3, CLMP, CLTRN, COL4A4, COL8A2, COLEC12, COMP, CORO2B, CPXM2, CST2, CTDSP1, CTSZ, CYBA, CYS1, DACH2, DDX19A, DIO2, DIXDC1, ENTR1, EPHA8, ETNK1, F12, FAIM2, FAM124A, FAM20A, FAM20C, FBXO45, FNDC5, FOXJ3, FSTL4, FXYD1, G0S2, GABRA1, GABRA2, GAD1, GPAA1, GPR137C, GPX3, GRAMD2B, GRIN1, HDHD5, HHATL, HSD3B7, IBA57, IER5L, IFIT5, IL2RG, IL6, ITGB5, JCHAIN, JOSD2, KAZN, KLC3, KPNA7, LIF, LRRC37B, METRNL, MIS18BP1, MNS1, MT1H, MYOM1, MYRIP, MZT1, N4BP1, NAB1, NOTUM, NR1H2, NSG1, NT5E, NTN1, NUF2, OPRD1, PAX5, PDHX, PDLIM5, PDZD2, PDZD8, PDZRN3, PERP, PHLDA2, PKIB, PLCXD2, PLEKHA4, PLIN3, PPP1R1A, PRKCH, PTCHD1, PTEN, PTGIS, PTH2R, PTP4A3, PTPN3, PTTG1IP, RAB39A, RAMP3, RASGRP1, RBBP8, REEP1, REX1BD, RHOT1, RIPOR2, RNF2, ROR2, RPL39L, RPLP2, RPRD1A, RRAGD, S100A10, SBK3, SCARA5, SCYL2, SEC14L6, SELENOO, SELPLG, SERPINF1, SFRP4, SH2D3A, SIGMAR1, SLAIN2, SLC2A5, SLC38A8, SLC39A4, SLC47A1, SMAD9, SMOC2, SMTN, SPIRE1, SPON1, SRL, SSTR5, STBD1, STC2, STXBP5L, SULF2, SV2B, SYBU, SYNDIG1, SYT12, SYT13, TBC1D4, TENT4B, TFCP2L1, TGFBR3, TGM2, THSD7A, TMEM150C, TMEM92, TOGARAM1, TSKU, TSPO, TTYH3, TUBB2B, TYMP, UNC5D, VASH2, VPS37A, WAC, WDR13, WFIKKN2, WIPF3, ZMYM5, ZNF451, ZNF697

Column: jci-133-163612-s055.xlsx-A_-_Upregulated_DEGs-Supplementary_Table_8_-_Sheet_A_IMPC_readouts_from_viable_KO_mouse_models_for_genes_identified_as_significantly_increased_in_T2D_islets
Genes (67): A2M, ACAN, ACP2, AOC1, ARPC1B, C1R, CAVIN3, CCDC85B, CCL22, CCN5, CD300C, CD300E, CD5, CDKN1C, CH25H, CIB1, CLCF1, COL4A4, CTDSP1, CYBA, DKK3, ELFN1, FAM20A, FAM20C, FERMT3, FGFBP1, GPAA1, GPX3, GRIN1, IL6, ITGB5, KAZN, KCNA1, KCNH8, METRNL, MT1H, MYOM1, NDUFS7, NHLH2, NMB, NOTUM, NTRK1, NUCB1, PAX5, PDE7B, PDLIM4, PRELP, PTCHD1, PTGIS, PTTG1IP, RBM14-RBM4, REX1BD, SERPINF1, SIGMAR1, SIRPA, SLC16A3, SLC2A5, SLC39A4, SLC47A1, SMOC2, SOCS1, SOX18, SPI1, SYT1, TSPO, VSIR, WFIKKN2

Column: jci-133-163612-s055.xlsx-B_-_Downregulated_DEGs-Supplementary_Table_8_-_Sheet_B_IMPC_readouts_from_viable_KO_mouse_models_for_genes_identified_as_significantly_decreased_in_T2D_islets
Genes (58): AASS, ABAT, ACBD3, ACVR1B, AGO3, BRIP1, BTBD3, CA5B, CDK6, CECR2, CFAP161, CISD2, CLDN12, CMTR2, DCX, DIXDC1, ETNK1, FOXJ3, FOXP1, GABRA2, GDAP1, GRAMD2B, HCN4, HHATL, LRFN2, LRRC2, MIS18BP1, MYRIP, NEBL, NEXMIF, NSG1, PCDH20, PDHX, PDZD8, PDZRN3, PNMT, PPP1R1A, PRDM4, PRKCH, PTH2R, RAB39A, RHOT1, RPRD1A, RRAGD, SIRT1, SLC2A2, SMPDL3A, STBD1, STXBP5L, SVOP, SYT14, TBC1D4, TET1, THSD7A, TMCC3, TMED6, WAC, ZNF451
